Paper: PMC3779448
Source: Rummagene, which extracts columns of genes from supplementary tables. Genes are given as human symbols even where the study used another organism, and not in the table's order.

Column: emmm0005-0858.nxml--Unnamed_0
Caption: and proinflammatory factors in the plasma of CLI patients and compared this with controls (**Table 2**)  Measurement of circulating factors in the plasma of CLI patients versus matched controlsANG1ANG2FGFPLGFVEGFR1VEGFR2VEGFsTIE2PECAM-1VCAM-1IL-4IL-10IL-6TNF-αMCP-1MCSFGMCSFSDF-1
Genes (11): CCL2 CSF1 CSF2 FLT1 IL10 IL4 IL6 KDR PECAM1 PGF VEGFA
